Paper: PMC11923571
Gene lists read by software from the paper's tables and supplementary files (Rummagene). Names were converted to human gene symbols, whatever the organism studied; row order is not kept.

Column: ALZ-21-e70040.nxml-TABLE_2-Feature; ALZ-21-e70040-s002.pdf-27-Proteins
Genes (15): CBLN4, CD14, CGN, IGFBP2, SCGB3A1, SPON1, ASAH2, SEPTIN3, CXCL17, KIR2DL2, GFAP, FLT3, EDA2R, ANGPTL2, NEFL
